Paper: PMC4066287
Gene lists read by software from the paper's tables and supplementary files (Rummagene). Names were converted to human gene symbols, whatever the organism studied; row order is not kept.

Column: 1755-8794-7-31-S4.docx-0-Gene
Caption: lists of overlapping and non-overlapping eQTL genes are given in Additional file 3: Table S**4**  Additional file 4: Table S3Genes with an overlapping eQTL reported in Westra et al. and brain studies  Click here for file
Genes (14): HMBOX1, CRIPT, CDS2, MRPL43, CHURC1, CDK5RAP2, NAPRT, NSUN2, RABEP1, ZNF266, PEX6, NSFL1C, PILRB, ABHD12

Column: 1755-8794-7-31-S3.xlsx-Supplementary_table4_csv-Gibbs
Caption: and non-overlapping eQTL have a shared functionality we performed a pathway analysis using DAVID [**3**]  Additional file 3: Table S4Gene lists with overlapping eQTL found for whole blood. Overlapping eQTL genes are given separately for each brain study  Click here for file
Genes (582): FCGR2B, DDX5, HLA-DOA, GRINA, ADM, C3AR1, IRX3, TOM1, PLA2G4C, MANBA, RALBP1, ZNF266, CTNNA1, CCR3, PSMB9, AXIN1, FN3KRP, TMEM9, SMG7, PGLYRP1, RAP1GDS1, GDE1, DEGS1, ZRANB1, STYXL1, PGP, IRAG1, COG1, TMEM121B, FBLN5, CRIPT, ACCS, GNLY, VRK3, RNASE2, HLA-F, CDC34, VARS2, VAMP8, MFF, SEMA4G, SYS1, CPVL, SF1, SMARCE1, RHD, TFAM, OAS1, VPS28, FPR2, PPT1, NSUN2, SLC48A1, SYNJ2, STEAP4, NICN1, SMCO4, ELL, CDS2, GATAD2A, TFCP2, SEMA4A, WDR41, ATP5MK, KRT73, ABHD12, CCDC167, KRT72, ALDH3A2, VPS53, MGMT, MED16, CLEC4C, TIAM2, ZMIZ2, BRWD1, AMFR, RPS23, TMEM51, RPL14, POLR1D, TRAPPC4, EEF1AKMT3, IL18RAP, MFN2, DNASE2, RPL28, PLGRKT, KIF1B, XKR3, RAB4B, DCXR, ERICH1, COQ5, NT5M, SRI, CXCL16, STAT6, RNASET2, N4BP2L2, GOLGB1, UCP2, TAF1C, COLGALT1, LPIN1, LRRC25, HMBOX1, LAP3, SLC71A2, CC2D1B, TNS1, SIRAL2, SRPRB, TSPAN4, CNN2, CEP104, SCAND1, ANKRD35, ADHFE1, SCGB3A1, SHPK, SLC25A37, LRRC8C, DBNDD1, LDLRAP1, C19orf33, SIDT2, CRELD2, COL18A1, TMEM176A, SARS2, ZHX2, RFWD3, PRMT6, ENTPD4, CPA5, WDR48, TMEM86B, CIB1, FBXO28, DHRS9, DCTN5, DNAJC15, ABCC3, CLTB, NSFL1C, MYBPH, P2RX1, OSBPL5, GAA, KLHL8, C4BPA, CWF19L1, FHL3, SPI1, CLEC2B, ECHDC2, CDC42SE1, SH3BP1, HOXB2, ERP27, PPIL3, CITED4, TNFAIP6, KRT23, NMRK1, ARHGEF19, DDT, SLC38A1, FLCN, STK32C, NRG1, MED23, LY86, EPSTI1, ADCK2, FXYD5, PRKAR1A, DAAM1, C17orf75, YWHAB, INPP5E, CDC42, CD36, C9orf78, ORMDL3, CERS5, CDH23, PRORP, CBS, PKIA, MYBPC3, FRAT2, GNB1L, BTNL3, SCO2, SPG7, CRISPLD2, CEP192, MAX, BLM, PPM1F, SLC22A16, CDA, VAMP1, HLA-DRB5, WLS, CCR1, SKAP2, NLRP2, NQO2, MAP3K11, KLHL36, DGKQ, IL11RA, KLHDC4, EXOSC6, HBZ, MT1X, CDK5R1, ARFIP1, FEZ2, CCM2, RDH5, ALS2, RAPGEF1, DHRS1, ATP5IF1, METTL27, RRP12, UBE2E3, OSBPL2, DDX11, PEAK3, HSPBAP1, UBE2Z, CLEC4F, YBEY, FAAP20, MARCO, TRMO, AGPAT2, TREML4, KCTD10, ZC2HC1A, PILRB, DSTYK, TRAPPC12, GASK1B, CD151, MYOM2, TUFM, SERPINB6, ANKDD1A, DARS1, SPNS1, SUSD1, CLIP3, BCAT1, LYZ, LY9, CCT8, C19orf12, NUDT18, VAV3, GSTM4, MCM6, PTER, DUSP14, ANKRD9, FHIT, TRAPPC2L, ABHD10, ABCC5, DALRD3, NDUFA12, CHURC1, POGLUT1, LPCAT2, NCAPD2, CYP27A1, GPX7, NTPCR, CARD8, SYNE2, FCRL5, TTC32, POC1B, PIGN, ARRDC4, CHI3L2, DAPK1, MYOM1, DUS2, ASGR2, SAMM50, MTHFR, PF4V1, PNKP, RAP1GAP, ZFP90, COPS3, RNF150, MON1B, EPHB4, CYBRD1, HEBP1, HLA-DOB, MRPL53, OLFM1, ZNF213, TYMP, AFG2B, PHOSPHO2, WDR18, GLMP, PAPSS1, RAB24, HP, MED4, KCNK17, ZFAND2A, ACP5, UTP14C, NAAA, FOLR3, L3MBTL3, TAP2, CAT, CSTA, ATP13A1, SF3A3, FOXRED1, TPM2, MGST2, LACTB, RNASE3, FBXL5, THNSL2, SCP2, ATOH8, CTSW, MPZL2, SNRNP25, EIF5, SERPINB1, NT5DC3, POLR2C, VEZT, ADORA3, HDDC2, PLOD1, ASNSD1, HIP1, VASP, PISD, SURF6, DGCR8, THEM4, JUP, HEATR3, RNASE6, CDC16, HSH2D, MTRR, UBA7, SMG5, CTSL, BORCS7, TSPO, LAX1, VHL, TFG, DUSP18, PLAAT3, CD300C, LRWD1, BARD1, DPYSL4, STAMBPL1, ANPEP, LEMD3, PTTG1IP, ARL16, RBL2, PTPA, ZNF641, S100A12, SPATA20, FAM43A, FCN1, MT1F, NINJ2, GPR162, ALOX5AP, SFXN4, TIMM10, NOD2, ADGRE2, SLC39A3, ARID1A, KCNJ15, SNAP29, AKAP10, SRXN1, NUDT14, RNPEP, VNN2, RBM6, IGFLR1, UBE2I, MAK, TMEM63A, CFD, HRK, CBLN3, CHPT1, RDH13, TIPRL, DYNLT1, FAXDC2, HPS1, GSR, TNFSF12, CARD9, SMAD5, H1-0, ENC1, FECH, HMGN4, CNTNAP2, OPTN, PSMB1, NFXL1, SELL, LINS1, ZYG11B, CLEC12A, CPSF1, CHLSN, ANAPC13, TAPBPL, EIF2B2, OLIG1, SETD9, TACSTD2, ANKRA2, FDFT1, GM2A, MXRA7, MRPL52, ZNF467, LGALS9, CTSG, SHTN1, NAPRT, USF1, TRIM4, HLA-E, GSDMB, H2AC6, AKIP1, ITGAX, CSTB, SYTL2, PIK3IP1, RPA1, CTSC, CHST13, ANXA5, BTN3A2, CTSH, BID, ATP9A, PEX6, SMOX, ERAP1, ARHGAP27, PNKD, ANKRD10, SERPINE2, SLC2A8, TM9SF4, PRDX5, C7orf25, FCRL3, PPP2R5A, TSPAN32, TRPC4AP, MAD2L1BP, TPGS2, LEPROT, PHF11, IRF5, HIGD2A, MGME1, RPL13, BBS2, ANXA11, DIP2B, KRT1, MAP1LC3A, SLC25A29, DNAJB6, S100P, DCAKD, ADAT1, FAM167A, GRHPR, FBN2, ACAD11, ZYX, CYP26B1, DNAAF11, NECTIN2, LGALS2, GCAT, MPPE1, NDUFS5, GSTT1, DIP2A, LRRC8B, TLR4, PAM, LDHC, RPUSD4, VASH1, RNASE4, SLC22A5, HLA-DPB1, MED19, EPHX2, PPP2R3C, DCAF4, PGM5, CYP4V2, TAGLN, CISD1, BST1, KIR2DS4, XRN2, MRPL30, SVBP, PIP4K2A, CDK5RAP2, HLA-G, SPSB2, F5, MT2A, SLC11A1, PI16, ACOX1, MT1E, IL16, CTSB, GIMAP5, NT5C3B, POLR2J, ADK, KDELR2, CAPN12, WARS1, STX2, NUP43, GNAI3, FAM3B, BAG5, ZNF696, ZMAT5, ITGB2, B3GALT4, IPO8, SLC18B1, CPEB4, MAU2, NME1-NME2, KDSR, SP110, VNN1, RNF167, ITIH4, AGA

Column: 1755-8794-7-31-S3.xlsx-Supplementary_table4_csv-Colantuoni
Genes (81): NAPRT, TMEM176A, LPCAT2, CBS, S100P, CD36, STAT6, PAM, SHTN1, WDR48, TRIM4, CDK5RAP2, CD151, TACSTD2, IL18RAP, ANKDD1A, CERS5, TUFM, STX2, GRINA, PTER, MTRR, GSTT1, CPEB4, IGFLR1, VRK3, PF4V1, AMFR, SMG7, KCTD10, PGM5, NOD2, OAS1, LGALS2, VASH1, PLAAT3, STAMBPL1, CHURC1, TAPBPL, CLEC4C, ATP5MK, PAPSS1, DGKQ, BTNL3, POLR1D, SIRAL2, SKAP2, CRIPT, NT5C3B, PEX6, HOXB2, MFN2, HIP1, CARD8, SCGB3A1, SVBP, GLMP, IRAG1, IRF5, NQO2, PPIL3, RNASET2, ENC1, SPATA20, NFXL1, SRI, N4BP2L2, CLEC12A, MAD2L1BP, ZNF266, SIDT2, CYP27A1, CHST13, LYZ, FEZ2, EEF1AKMT3, HMBOX1, MYOM2, DCTN5, TIMM10, CDS2

Column: 1755-8794-7-31-S3.xlsx-Supplementary_table4_csv-kim
Genes (55): GSTT1, FHL3, SHTN1, CLEC12A, STAMBPL1, NFXL1, TRIM4, IRF5, SRI, BTNL3, CBS, SKAP2, NOD2, S100P, MFN2, PGM5, SVBP, IGFLR1, IL18RAP, DGKQ, CHST13, VRK3, VASH1, CARD8, MTRR, CHURC1, HIP1, GRINA, TIMM10, PAPSS1, TMEM176A, LGALS2, SIRAL2, TUFM, OAS1, NQO2, PPIL3, LPCAT2, PEX6, AMFR, GLMP, EEF1AKMT3, RNASET2, LYZ, PAM, NAPRT, STAT6, CPEB4, N4BP2L2, ATP5MK, WDR48, KCTD10, SPATA20, CYP27A1, ANKDD1A

Column: 1755-8794-7-31-S3.xlsx-Supplementary_table4_csv-Liu
Genes (50): TRIM4, CBS, LYZ, NAPRT, SKAP2, N4BP2L2, LGALS2, PTER, ANKDD1A, STAMBPL1, STAT6, FEZ2, NQO2, SHTN1, RNASET2, AMFR, PAPSS1, CLEC12A, IL18RAP, CYP27A1, IGFLR1, S100P, CHST13, VASH1, PAM, EEF1AKMT3, PPIL3, VRK3, LPCAT2, TIMM10, ATP5MK, GRINA, IRF5, MFN2, NFXL1, HIP1, CHURC1, BTNL3, GLMP, OAS1, SPATA20, CARD8, TACSTD2, TUFM, SVBP, SIRAL2, PGM5, TMEM176A, KCTD10, NOD2

Column: 1755-8794-7-31-S3.xlsx-Supplementary_table4_csv-Myers
Genes (428): ABCC5, TTC32, MAP1LC3A, TOM1, VARS2, HMGN4, TFCP2, AOAH, SCGB3A1, AMFR, SCP2, EEF1AKMT3, CLEC12A, MYOM2, CERS5, SPATA20, TLR4, NMRK1, VASP, VASH1, C4BPA, DALRD3, ENC1, ADK, SUSD1, ASNS, AP3B1, BEGAIN, ELL, MPZL2, CCM2, FRAT2, HMBOX1, HEATR3, SMIM19, ANKRD35, THNSL2, NCAPD2, YEATS4, RRP12, NSFL1C, IL18RAP, VNN1, ERP27, GIMAP5, SLC2A8, CTSS, FCRL5, STAMBPL1, GNB1L, KLHL9, PPP2R5A, CWF19L1, CDK5RAP2, OLFM1, CHURC1, CSTB, GPR162, L3MBTL2, VAMP8, CAT, SRI, SLC71A2, FBXL5, MED4, INPP5E, CTNNA1, MED16, H2AC6, BCAT1, BRWD1, ASGR2, DIP2A, GRINA, GSDMB, TPST1, RAP1GAP, HLA-E, VPS28, SLC41A3, PIGN, CLEC2B, TPM2, PPP1R11, METTL27, ADM, TMEM176A, JUP, C19orf33, DDT, ARPC5, CPSF1, CARD9, UBE2I, SETD9, SMG5, MRPL30, B3GALT4, KCTD10, AXIN1, WDR11, RAPGEF1, NT5M, SPI1, ZFP90, CLEC4F, NINJ2, WDR48, NTPCR, GDE1, ADAT1, TMED5, CTSL, HLA-DPB1, WLS, TES, PRDX5, TFG, ATP5MK, C9orf78, CD151, MAK, DNAJB6, CTSB, CLEC4C, LGALS9, WARS1, COPB1, GSTT1, C19orf12, BTNL3, ENTPD4, LEPROT, TIMM10, LRWD1, SYTL2, FAM167A, FCRL3, TMEM230, ZNF641, ARID1A, VNN2, POLR2J, MFN2, OAS1, HIGD2A, FBXO28, CCNL1, NLRP2, SPAG7, ZC2HC1A, CISD1, KRT23, S100P, PSMB1, PISD, KIAA0513, HOXB2, DPYSL4, TPGS2, KRT72, ZMIZ2, HPCAL4, EPHX2, ATOH8, RNPEP, TAF1C, GNAI3, KIF1B, MTHFR, ALS2, CXCL16, TMEM51, SURF6, EPHB4, STK32C, HDDC2, NAAA, CBS, LRRC8B, NSUN4, RAP1GDS1, DAAM1, TAPBPL, GLMP, PF4V1, S100A12, ASNSD1, PPIL3, ACCS, SF1, HIP1, MTRR, GASK1B, GATAD2A, TRIM4, NDUFA12, YWHAB, DDX55, H1-0, CYP27A1, ADARB2, LAX1, CIB1, EIF5, KRT73, DNAAF11, DGCR8, LAP3, OSBPL2, TUBB3, KRT1, ANXA11, PPP2R3C, SRXN1, C17orf75, TUFM, ZNF696, NRG1, CTSW, CSTA, PSMB9, PHF11, SDHC, KLHL8, SIDT2, COL18A1, AFG2B, MXRA7, KLF12, LDLRAP1, MANBA, PAM, FEZ2, SLC18B1, IGFLR1, CNTNAP2, VAV3, SYNJ2, MAU2, MCM6, IRAG1, MON1B, CRAT, DHRS9, NMI, TYMP, SVBP, DSTYK, P2RX1, MS4A6A, BARD1, UBE2E3, COG1, COQ5, RDH13, CPVL, ANKDD1A, SPG7, CCR3, FPR2, ADCK2, ZFAND2A, ALDH3A2, ZNF266, ABHD12, FOLR3, PAPSS1, PTER, FAAP20, ANAPC13, LGALS2, NFXL1, TNFAIP6, RNASET2, HLA-G, DAPK1, BTN3A2, NUP43, ZHX2, ATP13A1, GCAT, RBM6, MGMT, SMARCE1, SPSB2, COLGALT1, ITIH4, CDC42, KCNJ15, NAPRT, SMCO4, MAD2L1BP, CRELD2, SLC20A1, IRX3, CAPN1, CDK5R1, EHD4, SERPINB6, IL16, SYS1, VRK3, PRORP, LPIN1, CPEB4, DUS2, RBL2, CDS2, PTPA, ARL16, CHPT1, RFWD3, SENP2, CEP104, CHST13, SUN2, OLIG1, STAT6, DBNDD1, SPRYD4, PLA2G4C, SHTN1, DCTN5, TREML4, SLC25A37, NOD2, PILRB, LEMD3, PI16, SIRAL2, AKIP1, CCR1, CCDC167, DAGLB, LINS1, FBLN5, N4BP2L2, HP, CYP26B1, WDR41, DNAJC15, CPA5, TRIM44, CYBRD1, CTSC, PGM5, ADORA3, XRN2, FLCN, IRF5, NSUN2, BID, POC1B, C3AR1, RNF167, DARS1, SAMM50, F5, COPS3, TRPC4AP, ACER3, POGLUT1, MT1F, MED19, LYZ, LPCAT2, TMEM121B, FDFT1, RPL14, SKAP2, WDR18, TRAPPC4, FAM43A, ACAD11, NT5C3B, FAM3B, SNX16, SMAD5, TAGLN, CD36, CDC16, ZRANB1, SCAND1, CARD8, CDA, NICN1, BAG5, CEP192, THEM4, NQO2, ANKRA2, PCCB, STEAP4, EIF2B2, VAMP1, DGKQ, TMEM71, PIK3IP1, GOLGB1, CRISPLD2, NUDT18, SPNS1, TAP2, FN3KRP, NT5DC3, PEX6, POLR1D, CRIPT, CMC2, ERAP1, MX1, PLAAT3, ARHGAP27, PIP4K2A, SMG7, BORCS7, AKAP10, SERPINE2, ABHD10, TACSTD2, HLA-F, INKA2, CFD, ORMDL3, STX2, FECH, ATP5IF1

Column: 1755-8794-7-31-S3.xlsx-Supplementary_table4_csv-Webster
Genes (120): VASH1, TAGLN, C9orf78, IRF5, POLR1D, TMEM176A, CD151, CYP26B1, LYZ, STX2, LAP3, PTER, SMG7, NAAA, NTPCR, AMFR, CDS2, VNN2, VARS2, HMBOX1, N4BP2L2, RAP1GAP, CERS5, VAMP1, CRIPT, TPGS2, PAM, ZNF266, PAPSS1, ANKDD1A, TIMM10, LPCAT2, DCTN5, H2AC6, HOXB2, SIDT2, OAS1, MYOM2, SVBP, IL18RAP, VRK3, NOD2, GSTT1, EEF1AKMT3, ENC1, SLC11A1, KRT1, SCGB3A1, CYP27A1, FEZ2, SKAP2, ARHGAP27, CLEC12A, TFG, ZNF641, PLAAT3, VASP, CHURC1, TACSTD2, CDA, CISD1, PPIL3, MFN2, INPP5E, MTRR, XRN2, WDR48, NAPRT, RNPEP, SPATA20, NQO2, NFXL1, STYXL1, WDR41, LGALS2, CPEB4, MAD2L1BP, KCTD10, CHST13, CLEC4C, RNASET2, CTSW, CLEC2B, SRXN1, PILRB, PEX6, CD36, DDT, BTNL3, GLMP, IGFLR1, DIP2A, JUP, FBLN5, SHTN1, SPNS1, DGKQ, CDK5RAP2, PF4V1, SIRAL2, SRI, OSBPL2, TRIM4, BTN3A2, RRP12, MAU2, IRAG1, CPSF1, PPP2R5A, NT5C3B, TAPBPL, FHL3, FN3KRP, STAMBPL1, CARD8, STAT6, PGM5, TUFM, S100P, SPI1

Column: 1755-8794-7-31-S3.xlsx-Supplementary_table4_csv-Zou
Genes (138): VASH1, TIMM10, S100P, TUFM, CLEC12A, PPIL3, WDR48, MAU2, PEX6, PILRB, DDT, RNPEP, P2RX1, ARHGAP27, CYP27A1, NT5C3B, CPEB4, SVBP, SCGB3A1, DGKQ, PPP2R5A, CLEC4C, IL18RAP, STYXL1, CERS5, ABHD12, KRT1, VARS2, NAAA, EEF1AKMT3, TPGS2, MYOM2, ZFP90, GCAT, VAMP1, GLMP, STAT6, LRRC8B, NT5M, UCP2, LAP3, ZNF266, TAGLN, ATP5MK, SIRAL2, ANKDD1A, CHURC1, WDR41, POLR1D, PAPSS1, SLC11A1, GRINA, IGFLR1, KCTD10, FN3KRP, SPATA20, N4BP2L2, CLEC2B, SPI1, UBE2E3, CD36, NOD2, LYZ, MTRR, ENC1, CTNNA1, CISD1, FPR2, SHTN1, SMG7, CYP26B1, GSTT1, STAMBPL1, CHST13, CDA, CTSW, TFG, PRDX5, RAP1GAP, KDELR2, LGALS2, HMBOX1, C3AR1, FEZ2, SLC48A1, CBS, ZNF641, NAPRT, NQO2, AMFR, OAS1, SIDT2, CD151, SPNS1, JUP, MAD2L1BP, NTPCR, HIP1, XRN2, PTER, CPSF1, VNN2, INPP5E, VASP, DCTN5, DIP2A, TACSTD2, SRXN1, SKAP2, FBLN5, TMEM176A, PF4V1, TRIM4, BTNL3, NFXL1, PGM5, ZFAND2A, PAM, CARD8, TAPBPL, C9orf78, PLAAT3, MFN2, RNASET2, TSPO, HOXB2, STX2, VRK3, CDK5RAP2, RRP12, LPCAT2, CRIPT, FHL3, IRAG1, CDS2, CNTNAP2, IRF5, SRI

Column: 1755-8794-7-31-S3.xlsx-Supplementary_table4_csv-Heinzen
Genes (7): SVBP, CLEC12A, TMEM176A, STAMBPL1, IRF5, ANKDD1A, LPCAT2
